Paper: PMC6051212
Gene lists read by software from the paper's tables and supplementary files (Rummagene). Names were converted to human gene symbols, whatever the organism studied; row order is not kept.

Column: CAM4-7-2934-s001.docx-0-Mutation
Caption: 143 patients (39%) were RAS mutant, and 47 patients (13%) had BRAF mutations (Table **S1**)  Click here for additional data file
Genes (10): AKT1 APC BRAF CTNNB1 EGFR IDH1 MAP2K1 PIK3CA PTEN TP53
